Paper: PMC5442156
Gene lists read by software from the paper's tables and supplementary files (Rummagene). Names were converted to human gene symbols, whatever the organism studied; row order is not kept.

Column: 41598_2017_2357_MOESM2_ESM.xls-S3-Unnamed_1
Caption: two independent siRNAs affecting MitosisCount and manual score, respectively (Fig. 1b,c and Supplementary Tables **S1**)  Supplementary Tables
Genes (127): MRPL20 PTPN11 NUDT21 ARF5 PDHB DNAJB1 ARMC6 MRPL11 RCN1 CCNB1 SRPK1 TPM4 EIF3E SQSTM1 ZNF598 MTCH2 LRRC59 SET MTREX SH3GL1 GSR NUB1 STARD9 DDX27 GLMN TXLNA NRDC LYPLA1 PRPF40A MARCKSL1 TALDO1 LTA4H RCC2 MAGOHB RPL12 BSG COX4I1 TYMS OSTF1 GPS1 NAA10 MYH14 PPME1 ZNF207 CLUH MAGED2 RPL32 LYAR SNX27 PPM1G ADSS2 CIAPIN1 PRRC2C GNE PSMA1 RPL38 PLIN3 KIF11 XPO1 PPA1 EML2 PDCD10 SAFB SEC23B ARPC1B ENAH CEBPZ MRPL48 NSFL1C WDR18 GSTM3 ARPC4 NAMPT RPAP3 PCM1 CKAP5 CCDC50 RRM1 CNDP2 CLIP1 SMS DPP9 VTA1 EMD CSTF3 POR DPYSL2 DNM2 CALM1 CHMP4B DNAJC21 PTMA PDLIM1 BASP1 BLVRB MAP2K2 CALD1 COX5A FNBP1L UPF1 WNK1 PDCD5 PEG10 UNG WDR1 SQOR TOMM22 TRMT112 RRM2 PPID ERH SPART HNRNPUL1 MYL6 LANCL1 PELO PNPLA4 PSMA3 DDX1 CUL4B COTL1 SLC25A22 TSR1 DARS1 AP1G1 CBS FXR1
